Paper: PMC3751243
Source: Rummagene, which extracts columns of genes from supplementary tables. Genes are given as human symbols even where the study used another organism, and not in the table's order.

Column: 1746-6148-9-133.nxml--Gene
Caption: PCR primers were designed using PrimerExpress software (Applied Biosystems Incorporated, Foster City, CA) (Table **1**)  Sequence of primers used for Q-PCR analysisGAPDHβACTINCD34CD45CD73CD90CD105OCACANCOL2A1SOX9AP2PPARγNANOGOCT4 (1)OCT4 (2)
Genes (13): ACAN BGLAP CD34 COL2A1 GAPDH GTF3A NANOG NT5E POU5F1 PPARA PTPRC SOX9 THY1
